Paper: PMC12126611
Gene lists read by software from the paper's tables and supplementary files (Rummagene). Names were converted to human gene symbols, whatever the organism studied; row order is not kept.

Column: TJP-603-3223-s001.docx-1-Gene_symbol
Genes (436): MRPS22 DNAJC4 GTPBP4 AP2A1 UBR2 EHBP1L1 STX2 NDUFB8 PTGR1 KIF1B NDUFS4 C9 TNRC6C TXNRD2 DNMT3A POLR2F SELENBP1 SNRPF TMEM97 ZBTB35 ATOX1 BAX DPH7 ATP2B4 DSTN CWC27 CPN2 CCDC134 GCSH CBR1 NGEF GALNT11 TMEM223 EGFL8 CLDN15 SMCHD1 SLC38A2 EEF1A1 FBXO7 TMEM255A SHFL INTS11 CRIP3 INCA1 EML6 NTN1 CRYAB ANK1 ATP6V0E1 TMED1 TBCB RPL26L1 GSS FBXO9 NUDC PLEKHA6 MT-CO1 PDZD11 MEGF8 THBS4 HNF1B ITIH5 MPC1 IQSEC1 TSC22D4 CPOX VAT1 CALML4 DDX20 RFTN1 SUGP1 SRA1 KDM3B AFP TMED6 MRPL13 TIPARP TRMT112 S100A14 HSPE1 XRN1 PIGQ EEFSEC SMARCC2 DCUN1D5 NANS PNPO AMT SEC11C OSTC TMEM242 SMC2 NDUFA5 RPS27L HSD17B10 SH3RF1 UBE2L6 S100A16 LTO1 SSR2 HINT1 ADAMTSL2 ISG15 EEA1 NCKAP1 PRR13 RPL12 CLCC1 SWI5 ACOX3 FAM114A2 TTC7A POLA2 CDK5RAP3 ZNF335 DENND4A SUN2 UFC1 RTP4 CHMP4A CHID1 NOB1 GMPR2 DDOST VPS25 GSN SPP2 COL26A1 MRPS23 NUP98 CDK18 ASF1B TAGLN3 FBXO25 ACAP2 BZW2 SLC39A7 TLN1 MRPL17 CALU MRPL15 AKR7L GLYAT PFDN1 FKBP11 HSBP1 IDH1 LRIG3 CYB5R5 KL MMAB ATOSB RAP1GAP MCEE TXN2 TCP11L2 FKBP1B S100B RXRA WASHC3 BROX WDR83 NT5DC2 CRCP ZC3H8 FAM117A ZEB1 AGPAT1 DAD1 AIF1L JAGN1 GLT8D1 CHD7 COX15 GAA ALG12 XYLB SIGMAR1 DNAAF10 FADS3 DPM2 DNAJC22 CHAMP1 SLC7A1 PSME1 IGSF8 GCHFR MRPL34 CLEC16A CYB5R3 ACCS MT-CO3 SSR3 MCM3AP CD34 IMP4 NOTUM TFRC TMEM150A GPD1 TMA7 SELENOF ANXA9 MOCS2 ARPC5L GSTO1 WDFY1 SEC62 WDR83OS TM6SF1 TMEM230 PCBD1 CDAN1 AGXT2 RCAN1 EXOSC7 MRPL16 ASGR2 DUSP12 NDUFA3 TRIM4 SMCR8 RPLP0 TSPO USP20 NCBP2 MORF4L2 ELP5 UMPS NFATC1 NT5C2 H1-3 ASB1 SESTD1 CHRD ZHX2 SLC22A7 POFUT3 MX1 MTRR SH3BGRL3 HDAC7 DGKQ FCHO1 CD163 CCDC124 GRK6 PET100 LECT2 EMID1 MGST1 ALAS1 IYD FUZ CEP41 AUP1 NDUFA7 AAMDC PPM1D CUX2 ORC1 ENTREP3 PPM1F PSAT1 TGFBI BANF1 TMEM167A TUFM DDX56 LGALS3BP HGFAC CBX6 HAAO EMC1 SULT2A1 YARS1 INTS6 PUM2 TOMM40L SEC22B OTUD7B KLHL24 MON2 FAM222B SOD2 C4B CRLF3 CACNB1 ACSL5 ENTPD8 ARHGAP23 GPN3 NECTIN1 PEX26 TUBGCP3 TONSL STRAP ICAM5 VTN TEX10 GPSM2 FSAF1 MT-ND4 FAH ENTPD6 SPAG9 PLD1 LZIC NDUFB5 TRIM24 TBC1D13 AGT LSM4 SRP19 SLC11A2 RTN4IP1 LGALS1 GLRX FKBP7 NUP54 SCFD2 ZDHHC24 SELENOS MXI1 PMM1 PLAGL1 CREBRF GALT BHLHE40 PSMA3 NDUFAF1 PTP4A1 NUP210 MAP4K5 SPCS2 TOMM6 CRKL OXER1 ADK MRAS MAP3K6 SGPL1 UVSSA CARMIL1 DENND4C KDELR2 DQX1 MRPL11 CEP350 CRIM1 SPRED2 DIRAS3 TMED3 PPP1R1A GPATCH4 STAT6 ZNF575 ALG5 PITPNC1 LDB1 ALG14 RAB17 CARM1 EPN2 RFX1 B3GALNT2 GNPNAT1 MRPS31 PIN4 HIGD2A PCYOX1 ANKS4B MINDY1 F7 DYNLT1 SDK2 CKB TMED9 NOP16 PYROXD2 MIX23 SASH1 MXD4 HOPX EIF4B SHPRH NOP10 FGG ZNF646 NEK9 SRPRB TICRR S100A10 MESD PLA2G12B EPSTI1 DENND1C NHP2 UBL5 NUPR1 PSPH RASAL3 RPN2 ZNF395 WNK1 GUCY2C APPBP2 ASPN THPO TAB1 PEMT TM6SF2 RPS19BP1 CUBN FBXO21 SNX17 PIK3R5 SPON2 MPI MFHAS1 NEIL2 CDIPT PIGK AOX1 SLC6A9 PBXIP1 EAF2 YIF1A SLC29A1 URB2 EPOR NME1 CCDC186 PARK7 SIL1 GUK1

Column: TJP-603-3223-s001.docx-3-Upstream_regulator
Genes (111): SUB1 LONP1 FAN1 ALDH2 EPO IFNA7 PGRMC2 FBXL5 NKX2-8 CNOT7 PRELID1 HIBCH ERN1 ZNF667 IFNA16 MPP3 SOD1 NKX2-3 TWNK KRAS PHF12 PFDN5 NQO1 HNF4A PNPT1 PSEN1 SLC29A1 RGS5 TFRC TNFSF11 RNF187 GPX1 XBP1 CAB39L DHPS PAX6 SDHB STK17A TRIM24 SIRT3 NACC1 TXNRD1 CYP46A1 NONO AP2S1 ETV6 RBM39 ATRX ASB9 PAPOLA ACE IFNA8 ABCC8 F2 ACOX1 NUDT1 TMED10 FXN IFNA5 PTPRR CLPP IRF2 GAPDH TAOK2 ATF4 EIF2AK2 AURKB IFNL4 AGMAT IFNA21 TREX1 GSR SMYD1 IFNL1 UCP1 PIAS3 SKIL IFNA6 RB1 LIMD1 GPLD1 SREBF1 XRCC6 PRKAG3 FOS DYRK1B ELAC2 DOHH HELLS KDM5A MAP4K4 ATXN3 IFNA10 MPST VDR TAOK1 SLC13A1 DDB2 NSUN3 MYCN SLC31A1 NFE2L2 MYO1C COX10 CAPN3 HTT PPP3CA SNCA SLC40A1 CLUH NPAS2
